Paper: PMC7350533
Gene lists read by software from the paper's tables and supplementary files (Rummagene). Names were converted to human gene symbols, whatever the organism studied; row order is not kept.

Column: medscimonit-26-e924269.nxml--Gene
Caption: (mucolipin 2), DEPDC7 (DEP domain containing 7), and VEGFD (vascular endothelial growth factor-D), see **Table 3**  Multi-variate Cox regression analysis of the 7-gene signatureCLEC7ACIITABIRC3DEPDC7TESCMCOLN2VEGFD
Genes (7): BIRC3 CIITA CLEC7A DEPDC7 MCOLN2 TESC VEGFD
